Paper: PMC6371476
Source: Rummagene, which extracts columns of genes from supplementary tables. Genes are given as human symbols even where the study used another organism, and not in the table's order.

Column: 40425_2019_511_MOESM1_ESM.docx-4-Gene
Caption: Fresh tissue samples were collected from **1**  Figure S1. Correlation of CD8 and CXCL11 expression in lung cancer tissues. Figure S2. DOC had no influence on the release of CXCL10 and CXCL9. Figure S3. DOC modulated the release of HMGB1. Figure S4. Intratumoural expression of CXCL11 and HMGB1 predicted patients’ survival. Figure S5. Anti-tumor activity of HER2-CAR T cells. Figure S6. Upregulation of HMGB1 and CXCL11 induced by DOC enhanced the recruitment of CD8+ T cells to tumor microenvironment in vivo. Figure S7. Anti-CXCL11 antibody and the inhibitor of HMGB1(Glycyrrhizin) both could reduce the T cell infiltration. Figure S8. DOC-based chemotherapy and HMGB1 did not influence the presence of suppressive myeloid (CD33+/CD11b+ MDSC) or Foxp3+Treg cells in tumors. Figure S9. Schema chart. Table S1. Characteristics of LC patients. Table S2. Detailed patient characteristics in additional 6 patients. Table S3. Detailed case information of patients with preoperative chemotherapy. Table S4. Detailed case information of patients with higher CXCL11 in the tumor tissue. DOCX 5792 kb)
Genes (19): CCL19, CCL20, CCL4, CD33, CD8A, CXCL10, CXCL11, CXCL12, CXCL14, CXCL9, FGF1, GAPDH, HMGB1, ICAM1, IL6, MMP2, MMP9, TIMP2, VEGFA
